Gene lists read by software from the paper's tables and supplementary files (Rummagene). Names were converted to human gene symbols, whatever the organism studied; row order is not kept.

Genes (11): TBL2, GCK, GCKR, KLB, FGF21, SLC2A2, FADS1, ALDOB, TRIB1, KHK, SLC2A5
Column: v1.xml-Table_4-Gene

Paper: PMC5826559
